Paper: PMC7132007
Source: Rummagene, which extracts columns of genes from supplementary tables. Genes are given as human symbols even where the study used another organism, and not in the table's order.

Column: ott-13-2711.nxml--Primers
Caption: genes was analyzed by using 2−ΔΔCt method. All primers were designed by Primer 5.0 (**Table 1**)  PCR Primer SequencesN-cadherinReverseα-SMAVimentinKRT8MMP2TWIST1VEGFRGAPDH
Genes (5): GAPDH KDR KRT8 MMP2 TWIST1
